Paper: PMC10655317
Source: Rummagene, which extracts columns of genes from supplementary tables. Genes are given as human symbols even where the study used another organism, and not in the table's order.

Column: 13321_2023_775_MOESM3_ESM.xlsx-Curated_Dataset-Unnamed_67
Caption: generated three distinct fingerprints from the binary code, namely (i) a target-specific fingerprint of 1**3**  Additional file 3. HD-specific negative fingerprint
Genes (52): ABL1, ACHE, ADORA2A, ATM, AVPR1A, BCHE, BDNF, BIRC2, CASP1, CAST, DNAJB1, DRD1, DRD2, GPR52, GRM5, HDAC3, HDAC6, HDAC8, HSF1, HSP90AA1, HSPA1B, HTR2A, HTR6, ITPR1, KCNIP3, KEAP1, KMO, MAP1LC3B, MMP2, MTOR, NGFR, NLRP3, NTRK2, P4HB, PDE10A, PDE4B, POLD1, PPARGC1A, PTGS2, ROCK1, S1PR1, SETDB1, SIGMAR1, SIRT1, SIRT2, SLC18A2, SLC19A3, SLC1A2, SLC6A2, SLC6A3, SLC6A4, TSPO

Column: 13321_2023_775_MOESM3_ESM.xlsx-Curated_Dataset-Unnamed_74
Caption: generated three distinct fingerprints from the binary code, namely (i) a target-specific fingerprint of 1**3**  Additional file 3. HD-specific negative fingerprint
Genes (25): BRD2, CASP2, CASP3, CASP6, DRD2, HDAC1, HDAC8, HSPA1A, HTT, IL6, KCNIP3, KMO, MMP9, NTRK2, PDE10A, PPARGC1A, PPP1R1B, ROCK1, ROS1, S1PR1, S1PR3, SIRT2, SLC6A4, TRPC1, VCP

Column: 13321_2023_775_MOESM3_ESM.xlsx-Curated_Dataset-Unnamed_76
Caption: generated three distinct fingerprints from the binary code, namely (i) a target-specific fingerprint of 1**3**  Additional file 3. HD-specific negative fingerprint
Genes (32): CASP2, CASP3, CASP6, DNAJB1, DNM1L, DRD2, DRD3, HDAC1, HDAC8, HSP90AB1, HSPA1B, HTR1A, HTR2A, KCNIP3, KMO, MMP9, NTRK2, PDE10A, PIP4K2C, PPARGC1A, PPP1R1B, ROCK1, RPA1, S1PR1, S1PR3, SIGMAR1, SIRT2, SLC6A2, SLC6A4, TMEM97, TRPC1, VCP

Column: 13321_2023_775_MOESM3_ESM.xlsx-Curated_Dataset-Unnamed_84
Caption: generated three distinct fingerprints from the binary code, namely (i) a target-specific fingerprint of 1**3**  Additional file 3. HD-specific negative fingerprint
Genes (10): CASP3, HSPA1B, HSPH1, HTR2A, S1PR4, SETDB1, SIGMAR1, SIRT1, TIMP1, TNF
